Gene lists read by software from the paper's tables and supplementary files (Rummagene). Names were converted to human gene symbols, whatever the organism studied; row order is not kept.

Genes (5): IL6, CCL2, PLVAP, GAPDH, HPRT1
Column: jcm-12-07145.nxml--Gene_Name
Caption: calculated by the ΔΔCt method. The primers used in the study are presented in (**Table 2**)  List of mouse primer sequences used in the studyTNFαIL1βMCP-1IL6VEGF-APLVAPGAPDHHPRT

Paper: PMC10672253
